Paper: PMC13528018
Gene lists read by software from the paper's tables and supplementary files (Rummagene). Names were converted to human gene symbols, whatever the organism studied; row order is not kept.

Column: v1.xml-Table_2-EPC; v1.xml-Table_2-TSSGs
Genes (15): ASCC3 CIRBP CNOT9 GPX4 HABP4 HCCS HSPH1 ME2 MYD88 PCBP2 PSMD1 S100A8 S100A9 SRPK1 USP10

Column: v1.xml-Table_2-Closeness
Genes (15): ALDH1B1 ASCC3 CIRBP CNOT9 GPX4 HABP4 HCCS HSPH1 MYD88 PCBP2 PSMD1 S100A8 S100A9 SRPK1 USP10

Column: v1.xml-Table_2-Stress; v1.xml-Table_2-Betweenness
Genes (15): ACOT9 ARHGEF11 ASCC3 CIRBP GPX4 HCCS HSPH1 ME2 MYD88 PCBP2 PSMD1 S100A8 S100A9 SRPK1 USP10

Column: v1.xml-Table_2-Degree
Genes (15): ALDH1B1 ASCC3 CIRBP DHRS12 HABP4 HCCS HSPH1 MYD88 PCBP2 PLAUR PSMD1 S100A8 S100A9 SRPK1 USP10

Column: v1.xml-Table_2-MCC
Genes (15): ALDH1B1 ASCC3 CIRBP CNOT9 DHRS12 HABP4 HSPH1 MYD88 PCBP2 PLAUR PSMD1 S100A8 S100A9 SRPK1 USP10
